Paper: PMC7510138
Gene lists read by software from the paper's tables and supplementary files (Rummagene). Names were converted to human gene symbols, whatever the organism studied; row order is not kept.

Column: 12964_2020_601_MOESM2_ESM.xlsx-Table_S3-Table_S3_Genes_directly_targeted_by_miR-146a_among_the_NFkB-regulated_genes_differentially_expressed_in_LM16R_LM16_dataset_GSE68841
Caption: BCA protein assay (Bio-Rad, Hercules, CA, USA). Cell lysates (30 μg) were resolved on 4–**1**  Additional file 1: Supplementary Table S1. List of used antibodies and molecular probes. Supplementary Table S2. Differentially expressed miR between cell lines with acquired resistance to vemurafenib and their sensitive counterparts. Supplementary Table S3. Genes directly targeted by miR-146a among the NFkB-regulated genes differentially expressed in LM16R/LM16 dataset (GSE68841). Supplementary Table S4. Characteristics of patients treated with vemurafenib and their matched pre- and post-treatment melanoma metastasis (GSE141484)
Genes (24): CCL5, CDKN1A, CXCL8, CXCR4, DUSP1, EDEM3, EGFR, FAS, GRAP2, ICAM1, IFI27, IFI44, IFI44L, IFITM1, IRAK2, IRF7, MX2, OSBPL1A, PRKCE, PTGS2, SPP1, TLR2, TLR4, TMEM214
